Paper: PMC8864094
Source: Rummagene, which extracts columns of genes from supplementary tables. Genes are given as human symbols even where the study used another organism, and not in the table's order.

Column: Table2.XLSX-Sheet1-Supplementary_Table_2_82_co-expression_genes_correlated_with_RBM15_alterations
Caption: Click here for additional data file
Genes (79): BRWD3, CENPL, CKB, CNOT1, CRLF3, DBF4, DCLRE1B, DCLRE1C, DR1, DTX3, E2F2, ELK4, EML4, EPB41, ETV3L, FAM174A, GIMAP2, GPSM1, GSPT1, HELB, HMBOX1, HSD11B1L, HSPA14, KIFC3, LRIG2, LYN, MBNL3, MOB1A, MYNN, NAA50, NDC1, NFATC3, NIP7, NRAS, NUP160, OBSL1, PANK3, PAPOLG, PLEKHF2, PNRC2, PPP1R15B, PRPF38A, PRPF40B, PRRC2C, PSME4, PTP4A2, RAB30, RABGAP1L, RBMXL1, REL, RESF1, RNF168, ROGDI, RPAP2, SIKE1, SKP2, SMG1, SNIP1, SYK, TAF4B, TCEA2, TCEANC2, TFAM, TGS1, TRA2B, TTF2, TUT7, UHMK1, URB2, USP1, USP10, USP24, USP3, USP7, VCPIP1, WDR3, WDR43, ZBTB11, ZNF644
